Paper: PMC11574116
Source: Rummagene, which extracts columns of genes from supplementary tables. Genes are given as human symbols even where the study used another organism, and not in the table's order.

Column: 41598_2024_Article_77930.nxml-Table_4-Unnamed_0
Genes (9): VEGFC VEGFD VEGFA CHI3L1 MRC1 CD34 CHI3L2 PECAM1 CD68
